Paper: PMC9533252
Source: Rummagene, which extracts columns of genes from supplementary tables. Genes are given as human symbols even where the study used another organism, and not in the table's order.

Column: BJR-11-679.nxml--Gene_symbol
Caption: JUN, ATF3, IL6, and CXCL8. Six hub genes with detailed information are shown in **Table III**  Six hub genes identified by three algorithms of cytoHubba and support vector machine-recursive feature eliminationCXCL2FOSBJUNATF3IL-6CXCL8
Genes (6): ATF3, CXCL2, CXCL8, FOSB, IL6, JUN
